Paper: PMC9496693
Source: Rummagene, which extracts columns of genes from supplementary tables. Genes are given as human symbols even where the study used another organism, and not in the table's order.

Column: cancers-14-04373.nxml--Gene
Caption: RNA were used as internal controls for normalization. The primer sequences are listed in **Table 1**  List of the primer sequences used for RT-PCR analysisPGBS5CAVIN4CLIC3SEMA6BUPK2EPCAMTMEM270TET3PTCH2INTUDUOXA2NAP1L1RPS3RPL34SRPK1hnRNPCEIF4EGAPDH
Genes (16): DUOXA2, NAP1L1, RPL34, SEMA6B, TMEM270, CAVIN4, UPK2, PTCH2, RPS3, SRPK1, CLIC3, EPCAM, INTU, TET3, EIF4E, GAPDH
